Paper: PMC5009348 (part 2 of 2)
Gene lists read by software from the paper's tables and supplementary files (Rummagene). Names were converted to human gene symbols, whatever the organism studied; row order is not kept.

Column: srep32348-s9.xls-Conservation-Gene
Caption: Supplementary table S8
Genes (5): GTSE1, NR2C1, UBE2I, FKBP9, RAD1

Column: srep32348-s4.xls-miRNA_target_down-reg_genes-Name_and_Identifiers; srep32348-s4.xls-miRNA_target_down-reg_genes-mRNA_status
Caption: Supplementary table S3
Genes (139): NHSL3, LRATD2, PPFIA1, ARHGEF7, RGS12, RNF121, SCP2, RANBP10, MICALL1, BRPF3, ODF2, SLC35E1, CCNF, ABTB2, ATG9A, NR2F2, TRIM56, CABLES1, ARHGEF18, GATAD2B, EFCAB14, MTMR12, MAPK1, FHL2, MLLT6, DHX40, NPLOC4, UVRAG, GTSE1, OAZ2, RABEP1, ELF4, NMT1, NCAPH2, UBE3A, KMT5A, CAD, ARHGAP1, IGF1R, SLC7A2, KMT5C, DNAAF5, PLEKHF1, ALDH5A1, MAP2K4, CRKL, KIF1B, RABGAP1, JPH2, PDRG1, ADD1, DDX21, MTMR4, MAP3K20, PHF2, EEF2K, PLEKHA4, SRCAP, UBAP2L, HDGF, TRIO, MAMDC2, BRWD1, MAML1, NR2C1, USP22, PRRC2C, SLC38A1, MST1, P2RY6, YWHAZ, POLR3H, UBE2O, NUAK1, SPIDR, MECP2, ANKRD50, KIAA1671, MCM2, MBP, ZFYVE26, CHST3, UHRF1, ZNF618, IP6K1, E2F2, RHOF, RNASEH1, DCAF8, LYRM2, ZYG11B, ZHX3, CIPC, LZTR1, BTBD3, CBX5, BUB3, SH3PXD2A, FKBP9, INTS1, TGM2, SUGP2, LMAN1, UBE2I, ACAD9, TMEM41A, RXRB, KIFC3, CDC42BPB, WWP2, NSD2, RAB12, SPRED2, GALNT10, NDE1, MRRF, REEP1, RAD1, MAT2B, KAT6A, ZNF282, RBM15B, TENT5A, ADARB1, MKRN2, CUL1, CLCF1, KCTD20, SOWAHC, ASB1, VPS52, DAG1, KLHL21, SLC41A1, ATXN2, SUN2, FBXL17, ACTN4, SMN1

Column: srep32348-s7.xls-Alu_miRNA_SNP-Unnamed_2; srep32348-s7.xls-Alu-miRNA_Stats-Genes_with_most_miRNA_hits
Caption: Supplementary table S6
Genes (1851): SLC4A5, APOL2, FANCC, NOS1, AARD, ALDH7A1, AMACR, DENND6A, FFAR2, DTX3L, MTLN, R3HDM2, SFXN1, ANKRD40CL, ACAD11, TBX1, LYRM4, TCF7, PDE6B, ATP8B1, SYT15, ZBTB8B, NR2C1, SHISA2, PAICS, MORN4, CFLAR, HSD3B7, SLC12A8, FECH, TPMT, NCMAP, MSMO1, HUNK, PDLIM2, ENAH, DNAJC22, PNMA2, PDSS2, ICMT, TECRL, CAVIN1, ADA2, ZNF74, LARS1, ALG1, AGMO, MOAP1, RD3, SIRT2, STRIP2, ATG12, PGAM5, CNGB1, NIP7, CPA4, SGO1, TIMM50, EXD1, BCKDHB, PKNOX1, GIN1, PRRT3, C1QTNF6, YEATS2, EMP2, HAUS5, NDUFAF7, CYP3A4, ZNF726, POMK, TRIM65, CEP104, SLC25A16, DMAC2L, TTC21B, IRAK4, CHRNB1, HAUS3, TRMT9B, ALDH6A1, ZNF544, RBM43, RPL13, DDX46, ZNF611, DSC1, IFRD1, TMEM220, EXPH5, ZNF783, HOOK3, AUNIP, CACYBP, MRPS27, CXCL16, TYW5, G6PC2, CD84, CHRNA5, KLHL30, INMT, POLR2E, CASP2, ASL, PPM1D, C3orf62, TMEM184C, GRWD1, EXOSC2, PIGX, HELZ2, ANAPC16, ACTR5, ACP7, MESD, BIVM, GTPBP10, SNAPC1, PPIL6, STIL, MANEAL, GDPD1, IL21R, B3GNT6, HSH2D, RND2, GREB1, ZNF554, PPFIBP1, OLA1, PRELP, CHMP4C, COXFA4, MCM9, SUV39H2, PHF20, C6orf132, ZNF713, NFATC2IP, ZNF461, FCGR2A, WFDC8, RPL28, DFFB, ZNF566, ZNF69, PTGES, MPV17L, ULK2, C1orf210, ZNF737, PNMA8A, DNASE2, BCDIN3D, ZNF682, TRIM16, JADE1, FZD2, DNPEP, LRRC2, SLC31A1, PHKG2, NICN1, ALKBH4, TAF8, TMEM120B, TLK2, ZNF440, KIAA0825, GOLM2, ACTR10, CARD6, PCSK6, TPRG1L, ZNF276, CDHR3, LIN7C, DNAL1, G6PC1, MAST3, GNS, NMUR1, BRIP1, PIK3CD, ATG14, MBOAT1, MTHFR, CCNF, RAB42, DSEL, DVL3, ZNF790, ITGAX, PIK3C2B, EOGT, TAF1A, RASAL1, UGGT1, ECE1, C7, IAPP, ACBD7, SP140L, ARSA, GNG4, DIS3, RPS20, BAG1, LRRC8E, RPL32, KIF3A, FAM184B, KCNK17, SCAF11, TIPE1, IL10RB, SLC30A5, CCL22, ATP5PB, ADAMTS4, ZNF530, GGA2, NSL1, GRM6, TP53AIP1, ZNF709, DUSP19, F11R, CRIPT, VIPR2, GCSAML, S1PR3, CD3G, RAB33B, CYP20A1, ACACB, MATR3, SART1, SLC26A2, SZT2, RABL2B, COMMD9, SCIN, ZSWIM7, FGL2, KRABD2, TYSND1, KIF14, MYO5C, FTO, ATMIN, NOL9, GCAT, JHY, CEACAM5, C9orf78, MANSC1, TM2D2, HRH4, MCM4, HEATR5A, RASSF8, GGT6, CREBRF, FBXL18, ZMYM6, ITIH5, VHL, NXPE3, ANGEL2, ME2, RBM19, SLFN5, TBC1D20, PNRC1, STOM, YIPF5, FUT6, KLRC3, SLC24A4, SLX4, IL12RB1, LIMD1, PPP1R15B, ANKLE1, UBA52, RNF170, NIT1, CYTH2, PLEKHA5, NDUFA11, ZNF662, NUGGC, TFPI, NEIL2, KLHL6, RNF157, NMT2, SLC30A4, LRRC10, RAD52, DPPA4, PPEF2, MBOAT2, PDE4C, ZNF829, MED17, CLN8, ZNF43, ZNF277, ZNF860, CFAP418, RBM48, UBE2B, ARL16, TAS2R20, PIWIL2, ZNF234, JMJD6, RBSN, GPR37L1, MIGA1, DNAH12, IRF1, MYOZ3, SPATS2, ZNF578, HINT3, GCM1, UBXN2A, RIPPLY3, TGFBR3, CENPN, SLC35F2, MROH8, IRGQ, KLHL27, ZNHIT6, TGIF2, NIPAL1, CHMP1B, DDX55, NOS3, ADGRE2, GTF2H5, RBBP4, DUSP18, KIAA1143, SLAMF6, ZNF417, USP28, GNPTAB, MET, YES1, MECR, TMEM217, HAUS2, C19orf12, NAA16, PCSK5, BTNL9, MRPL52, LRRC3, SYNRG, SCARF1, AKNA, ARHGAP1, TSPAN16, ZNF528, YAF2, SSR1, TOR1AIP1, RHOF, ZNF557, ZC3H6, PLXDC1, ROCK2, WSB2, BPHL, FBXO27, MTPAP, FAM204A, SYNJ2BP, SLC11A2, LBX2, LETM1, GSDMA, DNAJC14, KCNH6, WDR31, PRND, GRB2, IFT22, GGCX, TNFRSF11A, THEM4, FDX1, FAM161B, DOP1B, DHFR, LIN28A, MACF1, BRCA2, HERPUD2, RAB3IP, BLOC1S4, TIPE3, SLC68A1, SLC22A9, SBSPON, CMBL, TCTN2, HAVCR2, CNNM3, CRX, RPS27L, KRI1, CNN2, CRLF3, PPARD, METTL6, STMN1, PPID, OASL, ATP6V0A2, FLCN, TRIM5, DPP9, GPR83, TANGO2, STK4, HP1BP3, DNM1L, ZNF445, GCNT2, ZBTB8A, EVI5, MYLK3, KLHL8, SS18, LONP2, C2CD4A, ROR1, CHSY1, IL27RA, CTSB, CRCP, SLC35E4, ANO6, SYT11, CRIPTO, FXN, IL11, HOMEZ, MRPL57, DSTYK, LRRFIP1, MS4A2, HOGA1, ATF7IP2, PDE7A, CCDC170, TVP23A, SYS1, GFRAL, SIN3A, CENPH, MTRFR, UBIAD1, KRIT1, WWC1, TNS4, ZNF100, PNO1, IFI6, MYO3B, MILR1, CXCR2, FGD2, ZNF714, RPP14, TNFRSF10B, HJURP, CFAP74, METTL15, ARHGEF26, CC2D1B, TMEM267, CROT, NFKBIB, LILRB3, TMEM106A, CLDN18, LLGL2, SNAP23, ARCN1, AFG2A, PLEKHG2, TMEM130, DZIP1, RNF14, USP33, SUGP2, CDCA7L, ABCD3, RRP7A, ZSCAN29, FASTKD2, AK3, SACK1E, ADM2, SSR3, SRL, POLH, TRIM45, AP3S2, PXMP4, DNAJB7, NUDT15, IBA57, NUP62, MYO1C, CEP135, SLC26A4, LRRC57, SLC67A2, RSL1D1, ZNF430, PNPLA3, NUDT19, KNG1, MTMR12, PBLD, SRFBP1, METTL8, TTPA, CLCC1, GTF2A2, TAPBP, IRAK2, YARS2, MGRN1, KLK7, AIPL1, RAD1, YPEL1, VWA2, TUFT1, ARHGAP11A, ZDHHC20, ZNF543, FHAD1, TBCCD1, ANKRD16, MOGAT3, FLVCR1, ARSK, CIITA, SAMD5, LEP, DZANK1, GRSF1, SLAMF7, ATP1B2, PNPO, NLRC3, GP2, SFR1, RAB29, ZNF490, ATP5MF-PTCD1, SAMHD1, CA13, TMPRSS7, SNTB2, DENND2C, FBXO17, MUC20, EEF2K, ZNF556, P3H2, MCMDC2, CCDC142, CEACAM8, SLC2A11, POPDC1, DHFR2, ZNF765, CCDC125, MAN2A2, NPAP1, GJD4, LRRC27, SLC66A1, MDM2, GARRE1, GTPBP1, NOX4, PLEKHA1, SLC14A1, MTDH, CC2D2A, MSS51, DNAJC30, THNSL1, FAM177A1, ATP1A2, DCAF10, ZNF493, GATD1, PLPP5, UQCR11, NCAPH, NLN, PEAK3, NPHS1, ZNF333, ZNF766, MDM4, SH3BP2, TMEM40, PRDM14, GHDC, CORO2A, DHODH, BLOC1S3, POGLUT3, CD300LG, FAAP24, ACBD4, PAFAH2, GOLGA3, GPR155, METTL16, PAPOLG, ARL11, POFUT1, PCYOX1, MPPE1, AARS2, P2RY6, TMEM53, SMAD9, HLA-E, RIPOR2, GJC1, DSG3, ZNF546, PDE11A, C11orf58, CFD, MIMS1, NHEJ1, GBP4, TNFRSF1B, PIGW, ZSCAN12, TES, ZNF749, XAF1, ATCAY, PARD6G, PARD6B, ANKS4B, TRIM58, CEP19, ZNF347, SCAI, REL, SNAPC3, NDST3, ARHGEF39, MAPKBP1, HSPA5, SNX27, ZNF587, ZNF135, UTP11, SPN, GPANK1, ADAP2, PRR11, FBXL13, FKTN, NHLRC1, BMP8B, CRISPLD2, FAM20B, SGK3, SLC15A1, TKFC, SAMD3, VMAC, TNFAIP2, C1RL, GFPT1, RAB36, DAPK2, PSMB2, ADAT1, ZNF708, TRIM59, RRM2, TSNAX, GNAL, CATSPER2, ZNF415, A2ML1, RAB11FIP1, WSB1, ORAI3, C1orf174, CYCS, TADA3, C12orf43, PDE6A, ZYG11B, CARNMT1, PPP1R3B, DPY19L4, PNPT1, GLG1, LRTOMT, CERK, ALS2CL, MRPS18B, TGS1, VRTN, RFWD3, HPSE, CCDC137, FBXO44, F2RL1, GNB5, ZNF273, CFAP263, IL6R, CENPL, C10orf67, KLLN, ZNF223, VPS41, IFT54, NUP58, IL18, OGFOD3, ACVRL1, UMPS, ZNF526, MEFV, WDR33, SPTLC1, XDH, FBXW8, TOX4, ZNF2, BCAS4, CAMK1D, THAP6, MPV17L2, ENPP1, MPL, SLC16A4, PTK6, ECT2L, MCF2L2, AFMID, CD209, SLC27A1, LRRC19, RMDN1, MRPS25, ATXN3, GAL3ST4, DCUN1D2, ST8SIA4, SMPDL3B, DSG2, SLA2, ZNF426, PIGR, BDH1, PACRGL, MEGF8, SLC12A3, ERVV-1, NFX1, CCDC152, RUNDC1, SF3A3, POLK, AKAP5, GTF2E1, TTF2, GTF2H2C, COG7, TASOR, ITPK1, ZNF320, ZNF763, ZNF793, DDOST, TUBGCP5, FGFR1, SIRT5, F3, TMC7, NQO1, HLA-DOA, NOL12, ZNF667, RSKR, ZFR2, ZNF814, QRFPR, CYB5R3, KIF11, SLC25A32, SWAP70, ALDH8A1, DGKE, NUAK2, MBD4, HIF3A, LSG1, LAIR1, MS4A10, CLDN19, KBTBD6, ZNF665, ZNF429, LRRC47, SPAG9, TRIM7, ZNF561, TNFSF15, THUMPD3, GPRC5A, RPP30, PRKN, FOXRED2, IFNAR1, TUBGCP4, ITPRIPL2, DTD2, TAF1L, NSUN4, ZNF594, CPS1, TESMIN, SPICE1, MXRA7, RHBDL2, PEX26, PIGO, TM7SF3, ZBTB24, PSMD9, SIRAL2, ZNF107, JRK, FBXO48, FAM111A, PCBD2, GTF2IRD2B, INTS2, LLPH, MFAP5, FAM76A, RFLNB, SLU7, RPL7L1, ARSB, LIMS1, COPA, UQCC3, FAM114A1, ATP6V1A, LPCAT3, WDR55, GPI, ZBED11, FGB, EXOG, CDT1, PIGM, TMEM268, CYBC1, ARPC4-TTLL3, RFX4, JAK3, ACOT13, GCLM, AKIP1, COX18, NADK2, STAC2, LILRA5, RBM34, MLANA, TMEM213, ZNF626, DAP3, ADORA2B, CLSPN, SERAC1, NPHP3, GNE, TXNL4B, MRI1, OLFML1, KCNA7, TONSL, MSRB3, AICDA, COQ7, C1QTNF2, BORCS7, C9orf85, SLC4A1, PLEKHJ1, RSU1, CYP4V2, CYP2W1, SLC25A15, TRIM6, ABCB5, QPCTL, NFKBIZ, RPL27A, VPS53, LYRM7, LYRM2, P2RX7, PGBD4, CCDC8, ENOSF1, MAK, SLC44A4, SLC35E1, BMP7, IFNAR2, TMEM192, CAMLG, UTP20, SLC25A51, QNG1, TERF1, ARMC10, DNAAF10, HPS5, TRIM38, ZNF620, LGSN, INHBE, ANKRD45, RAX2, MRPS16, RNF168, RAB37, GPR65, FADS1, CTSS, CNDP2, SFXN3, GART, ANKRD12, PLA2G12A, RPH3AL, RINL, ZNF492, ABCF2, ARGFX, GATAD1, C16orf54, HYPK, HUS1, TOR1AIP2, LURAP1, SMC5, FUT1, CSAD, CHEK1, ZNF250, SMIM11, ZNF791, ALG9, TMPRSS3, GLTP, FXYD2, MRPL44, RFC2, TRIM56, ADGRF1, RDH10, SGSM1, CCR6, CYB561, QTRT2, ZIM3, CCL28, OPA3, TSPYL1, ABHD18, ADRA1A, COQ10B, CCDC122, PLEKHG1, MLPH, KLRG1, WNT7B, HES2, SRD5A3, RABL2A, CALCOCO2, RAB2B, ASRGL1, KLF17, GHR, C1QTNF3, ZNF394, SEC22C, GALM, CLEC7A, NCAPD2, FKBP9, MELTF, DEPDC5, RIOK2, B3GALNT2, ORAI2, CAVIN4, H6PD, FUT2, SNX15, FANCF, SLC25A35, ZNF780B, DDO, DBF4, FBXO45, MCAM, HDAC2, PDE12, PTGR2, SUPT7L, SPTSSA, NLRP12, RASGRP4, SKIDA1, TLCD2, MREG, ZFAND5, MAVS, N4BP2, TRIM68, CCNYL1, SLC35E2B, HM13, PRXL2A, DNAJC16, BCL10, ATPAF1, ZNF701, SFXN2, ZNF563, TTPAL, TIGD6, IVD, FFAR4, ZNF90, ITGAL, CEP126, EGF, TATDN3, SINHCAF, DBT, TSPAN31, GP5, OCIAD1, XRCC2, PLAC8, NOM1, VPS13B, SMYD4, AP1S3, LRRC58, ZNF91, HSD17B13, GLRX3, RNF207, AP4S1, EPCIP, PLIN5, TAF11, F2RL3, KCTD21, CHST12, ALOX15B, OLAH, NME6, SCD5, PLD6, EPHA3, SPRYD4, SLC11A1, SP100, WDR91, CPM, LMOD3, PRRG4, PGM2L1, INTS7, PSTPIP2, ASB16, SLC16A12, DENR, SELENON, TRMT10B, ENPP6, LRRN4CL, LRPPRC, CTH, CCL5, GBP6, RELL1, ZNF264, ZNF552, PAFAH1B2, ZBP1, SLC2A3, ZNF431, APOC4, RNF222, SYNPO2L, DRC8, CUBN, TMEM50B, APOBEC3C, BPNT1, RTCA, ZNF491, SAV1, TRIOBP, FADS6, TERF2, TBX19, SPTLC2, ISLR2, DFFA, RBBP9, GALNT6, CPSF2, KLRD1, TPM4, USP49, APOBEC3D, C21orf58, RAB3B, MAP1LC3C, SLC47A1, TOP3A, MYORG, MYOM3, DDX51, IFT38, PHAX, PLA2G2D, PPIA, PLEKHH2, BTN3A2, CDC6, SLC48A1, SEPTIN14, FRMD8, SCAMP4, TRIM14, RSPH1, METTL2A, TBC1D24, LDAF1, PLEKHG5, FANCD2, TMED5, LMNTD1, MINDY2, CYP8B1, AADAT, SIRT3, CDKAL1, UVSSA, ELP3, AKR1D1, KIAA1755, TNFRSF9, IL10, IL12B, ZNF865, HEATR3, CCBE1, SIGLEC11, KLK10, CASP8, LAX1, SF3B3, TTC39C, SLC17A5, SPRYD7, HSCB, TMT1A, OR7D2, PIPOX, KREMEN1, ZSCAN2, LIN54, TNFSF10, KCNK6, SLFN13, SELENOH, UQCRQ, MEAK7, ZNF114, IL23R, IKBIP, ALDH3A2, NAA40, ZC3HAV1L, EIF2A, NMNAT1, MMACHC, ZNF253, TMEM156, KIAA0319L, PRPF4, KIF1C, CDH23, VPS13C, S1PR2, GSTCD, FUS, MYADM, PDP2, FLG2, ZKSCAN7, RHD, ZNF805, GK5, PAPLN, TEDDM1, MPIG6B, ENTPD4, MOB3A, HTR3B, SLC36A2, EID2B, AIFM2, NEK8, ANKEF1, TRIP13, RNF125, HSDL1, ZSCAN22, ZFP30, RBL1, ZNF121, BORCS8, PSPH, CPPED1, SOX7, TAT, FBXO9, SLC4A8, ZNF529, SLC60A1, BCL2L15, SFTPB, ZNF500, KCP, SUSD5, SLC50A1, SCN11A, KANK2, MSH3, ZNF483, ICE2, APAF1, GUF1, CCDC186, SLC28A2, SKA1, ALDH16A1, DCAF16, STMP1, EIF1AD, SACK1H, GUCD1, MTRF1, HTR1D, RBBP5, RBM4, AKIRIN1, MR1, LDLR, TLR10, POLR2D, ZNF669, GTF2F1, ETFBKMT, CCL16, CASP6, TFDP2, TMEM38A, PRELID2, TMEM97, NF2, FCF1, C14orf119, LILRB1, IFIT3, KANK4, BBIP1, TMEM119, ZNF655, DNAJC19, MYO1F, TMEM52B, STX2, ACP3, SLC41A2, HNMT, GINS1, SLC14A2, HIGD1A, PLCD3, C15orf40, POLR2L, CD82, ZNF468, RETREG3, ZNF670, ARFIP2, ZNF595, ZC3H12D, CHST6, TEP1, PM20D2, TXNDC15, PRR23A, SIGLEC8, IPO9, QRSL1, TIMM10B, CHDH, CDAN1, CASP14, DDX19A, SEC22A, TBC1D32, ABCA13, EFHC1, ZNF106, WHAMM, SMU1, PNPLA1, PTAFR, SAMD8, FBLIM1, RUFY3, COA8, PAQR7, CCDC30, GLB1L3, SNRNP48, TIGAR, SVOP, STAT3, TM4SF20, OGFOD1, BRCA1, PNPLA5, CNBP, OSBPL2, ZNF160, MRM2, ALDH3B1, PUS7, ZNF721, TUBD1, INIP, KLB, TMPRSS11B, MICOS10, KIAA1671, CCDC69, PEX2, FBXO6, LILRA6, SSTR2, MPHOSPH8, NUDT4, IFNLR1, ERBB3, MED29, LAMTOR3, FGFBP3, NUBPL, LAMA4, PRAP1, SYDE2, TIMM29, MISO1, AK2, SPIRE2, NCCRP1, POLR1G, FAM229B, OLFML2A, ZNF841, VENTX, F2RL2, ICAM1, GSR, RBMS2, SCN3B, KPNA6, ZNF454, EHD2, SLC35F6, SLC19A3, C5AR1, ZNF773, MAP3K9, TMEM41B, ALS2, NCBP1, ZNF555, CFAP300, DHTKD1, SDE2, MAFF, KIAA1614, NOCT, CHRAC1, MARVELD3, MICB, PDLIM5, LIAS, GM2A, CNEP1R1, CABP4, TMEM67, VPS33A, COLGALT1, HILPDA, NUP43, POLR1E, OPTN, XXYLT1, FAABTP, EIF2AK2, HOMER3, FKBP14, SMIM14, IL17RA, APOBEC3A, ABHD17B, C2orf15, MRPL30, ZNF695, RFFL, NDUFC2, DENND5B, AP5S1, ISG20L2, MRPS10, LLGL1, SLC12A6, FAHD1, FCAR, CDH1, SNX22, XPNPEP3, INAVA, CACNG8, FKBP5, TMBIM4, RABL3, DBR1, TIMELESS, TNFSF14, ICA1L, SLC5A5, LTO1, GATC, P3H4, PRR23C, CR1, TRPM7, FBXL20, DAND5, NUMBL, ZNF716, ING5, TMEM33, LNX2, PTGIS, UPK1B, DNAJC24, CPT1A, CYP27C1, CRPPA, SNAP29, TRPV1, USP14, INPP5F, WDR17, CLDN16, SLC35E3, TRAF5, HSD17B1, AS3MT, APOBR, MRPL49, GTPBP3, GGPS1, CNNM2, PCDHB9, AASS, DENND4C, VPS26C, C20orf203, COA7, EXO5, GLB1L, SHE, CPT2, ZXDC, PCM1, EXOC3L2, UTP14C, MED6, TSR1, CYP2B6, ZNF548, CYP1A2, TINAGL1, ALOX15, EXOSC6, CEP44, HTR2A, ATAD3C, EEF1A1, PYCR3, ZNF14, CDC40, HCAR1, PCDHB16, PCDHB11, ELMOD1, PDZD7, ADAM33, NANOG, BNIPL, DESI1, RNF7, AKR7L, GDE1, CTNS, ZFP42, FCRL1, RSAD2, ZNF433, ZNF527, F2R, RAB3D, RAB21, ZNF197, AFF3, CD33, ANKRD40, USP54, BMP8A, PDAP1, SEC14L4, STX11, VSTM4, INPP5B, GPR132, ALDH1B1, TCEA3, TRPM8, FABP2, ZNF260, MFSD11, GNPNAT1, CD96, PTCD3, RNF213, ASB6, RIOK3, TMPO, CMKLR2, L2HGDH, NWD1, HASPIN, GUCA1B, CCT3, OSTM1, SNX29, TMEM45B, ZFP90, ZNF621, L1TD1, POLR3A, PBOV1, OR51E2, ZNF70, GAPVD1, GNB4, PODNL1, PHACTR4, CARD8, APOF, SENP5, DHX33, SNTN, NXN, SLC35D4, CCDC163, ZFP64, CD68, PLIN3, CCP110, PHKB, PLEKHA2, ZNF506, ZNF28, CLEC17A, ICAM4, ADIPOQ, MYCT1, BFAR, TNFSF9, TRPM6, SIGLEC14, ELAPOR1, POU2F3, TPM3, PDCL, ZNF329, NLRP8, MCM10, CRK, ZNF681, TOR4A, C3orf70, AK1, CHST5, SLC2A10, HRH1, NYAP2, GINS4, MRPL4, PCDHA9, MTFMT, ZNF44, CLDN11, FLT1, ZNF208, DSN1, MOG, ZNF549, COX19, LYZ, ACOX1, MAP4, MS4A7, MYO10, SGTB, RFT1, PCLAF, MRTO4, GGA1, ZNF486, NIBAN1, ZFP14, ZNF345, ZBTB3, DRAM1, ALPP, RTF1, PAN2, CWF19L1, PECAM1, STK10, RAD51, RMND1, ZYG11A, SAMD7, ZNF677, MUC21, ZCCHC4, LRRC25, ATM, CISD2, KCNE3, TMIGD2, SIGLEC10, ABHD11, SERPINB9, XKR5, SMIM12, UBE2G2, NRIP3, CHID1, ERN2, FGFR2, MAPK1IP1L, PVR, ZNF551, PPA2, ZNF747, ORC1, SULT1A1, SPATS2L, ATP8B2, KCNJ5, COX20, PEX13, KIF1B, ZSWIM1, ZNF625, IL2RA, SLC25A45, GSTM3, SLC25A34, GP6, ZNF619, UTP15, PARP14, TMEM41A, AOPEP, COX6B2, CEP20, TCTA, OGDH, SGO2, AHR, ZNF517, ACBD5, APOL1, TMC5, DCLRE1C, UBOX5, BLZF1, FAM161A, GALNT15, WDR76, FEZ1, PTCHD4, PROM2, CRTAM, DIP2A, AARSD1, UGDH, SHROOM1, TBXA2R, CASP10, TBC1D15, ZNF562, APOBEC3F, ADAMTSL5, DCAF11, PIK3CG, PGCKA1, SMCO1, CYP51A1, ZNF639, AGMAT, GPX8, PPHLN1, CNNM1, NXNL1, DUXA, CBFA2T2, UACA, ODR4, CTF1, ANKK1, STAT2, EPHA10, CIAO1, ZNF696, CBX5, TRPM1, YME1L1, MOCS3, ISY1, EPB41L4A, KCNE4, BHMT2, STAR, NT5DC3, ZNF785, EBI3, ZNF425, EIF3I, DAPP1, MCCC2, BLOC1S6, CARF, SLC2A4, NABP2, BLOC1S2, PATJ, ARLN, THAP5, TNIP3, HIP1, SLC2A6, ULBP1, MAPDA, DTWD2, POU2AF1, ACSS3, LRG1, MED18, OSMR, SULT2A1, ZNF850, GFOD2, NAIF1, TIPRL, DNAJC18, SAR1B, KCNK3, PGPEP1, IMPA1, DEGS1, FHDC1, FOXL2NB, DDA1, ZNF497, CARHSP1, ATP6V0D2, RETREG2, ZNF776, TP53, NSRP1, HSD17B7

Column: srep32348-s7.xls-iHS_selected-Unnamed_1
Caption: Supplementary table S6
Genes (29): RAB29, CRTAM, GUCD1, PHAX, NMT2, QRFPR, POPDC1, ZC3H6, TNFRSF9, TBCCD1, BCKDHB, ZNF696, GINS1, TLK2, ZNF670, DNAJB7, GFOD2, FOXL2NB, DDA1, FBXL20, UBOX5, NMNAT1, PTGIS, RTCA, DPPA4, DUSP19, ZNF500, RNF207, MED6

Column: srep32348-s7.xls-DAF_of_selected-Ref_Gene; srep32348-s8.xls-Function_31_genes-Unnamed_1
Caption: Supplementary table S6
Genes (29): ICMT, PHAX, DPPA4, TNFRSF9, FOXL2NB, ZNF696, NMNAT1, GINS1, DUSP19, CRTAM, UBOX5, RTCA, DNAJB7, QRFPR, BCKDHB, PTGIS, RAB29, GUCD1, ZNF500, TBCCD1, POPDC1, TLK2, ZNF670, FBXL20, ZC3H6, MED6, ANO8, GFOD2, RPP38

Column: srep32348-s7.xls-pairwiseFST_0_5_iHS_2-Gene
Caption: Supplementary table S6
Genes (18): ZNF500, NMNAT1, NMT2, DDA1, FBXL20, TLK2, TBCCD1, DPPA4, TNFRSF9, XPNPEP3, PHAX, GFOD2, ZNF696, DUSP19, BCKDHB, GINS1, RNF207, POPDC1

Column: srep32348-s7.xls-Table_1_Details-Gene
Caption: Supplementary table S6
Genes (45): FBXL20, VHL, ZNF528, S1PR3, CMBL, CEP104, RPP14, TRIP13, SLC35E2B, DDX51, RSU1, NOL9, ZNF860, RNF168, DPPA4, ZNF106, ZNF670, SLC28A2, PSMB2, HES2, TMEM40, ZNF500, TSPAN16, MS4A10, GPSM2, GINS1, VSTM4, EGF, TNFRSF9, ITPRIPL2, RAB3B, SELENON, POPDC1, SMIM12, ANAPC16, DUSP19, ZNF696, NMT2, IVD, TNFRSF25, BCKDHB, ZNF197, ZNF175, TMPRSS11B, MRPS10

Column: srep32348.nxml--Gene
Caption: < −20, we finally arrived at a set of 78 SNPs in 60 genes (**Table 1**)  78 SNPs (in 60 genes) within Alu-miRNA target sites exhibit multiple signatures of positive selectionYRI_CHBAARS2ANAPC16BCKDHBBVESCD209CEP104CMBLDDX51DHRS4-AS1DPPA4DUSP19EEF1E1-BLOC1S5EGFFBXL19-AS1FBXL20FOXL2NBFTLP10GINS1GPSM2HES2HSH2DHTATSF1P2ITPRIPL2IVDLILRA6/ LILRB2/ LILRB3LOC105447645MRPS10MS4A10NMT2NOL9PSMB2RAB3BRNF168RNF207RPP14RSU1S1PR3SEPN1SLC28A2SLC35E2SMIM12STAT2TMEM40TMPRSS11BTNFRSF25TNFRSF9TP73-AS1TRIP13TSPAN16VHLVSTM4ZDHHC8P1ZNF106ZNF175ZNF197ZNF500ZNF528ZNF670ZNF696ZNF860
Genes (51): RSU1, STAT2, ZNF670, DUSP19, FBXL20, TMPRSS11B, RAB3B, TRIP13, SLC28A2, VHL, RNF207, TMEM40, DDX51, EGF, ZNF197, ZNF860, ITPRIPL2, HSH2D, FOXL2NB, GPSM2, MS4A10, ZNF175, CD209, NOL9, VSTM4, SELENON, IVD, ANAPC16, RNF168, NMT2, HES2, TSPAN16, DPPA4, S1PR3, CEP104, RPP14, ZNF500, POPDC1, BCKDHB, MRPS10, ZNF696, PSMB2, GINS1, ZNF528, CMBL, ZNF106, SMIM12, SLC35E2B, AARS2, TNFRSF9, TNFRSF25

Column: srep32348-s8.xls-CEU-Gene
Caption: Supplementary table S7
Genes (22): TMEM41B, ACVRL1, ATPAF1, KREMEN1, NMUR1, ATXN3, GFOD2, LDLR, HUNK, PHF20, IFT22, MMACHC, ZBTB8A, RD3, ZNF765, SKA1, PEX26, OR51E2, MUC21, CD84, CXCL16, SLC12A8

Column: srep32348-s8.xls-CHB-Gene
Caption: Supplementary table S7
Genes (30): SSR1, NSUN4, GTF2H2C, ACVRL1, NOM1, LRTOMT, TRIM65, NMT2, PRRT3, IFT22, VPS13C, ZNF765, HRH4, ZNF665, MMACHC, SLC12A8, F3, NMUR1, CR1, TBCCD1, SGTB, SULT2A1, GINS1, IFIT3, ABHD17B, PHF20, CD84, BIVM, GFOD2, YME1L1

Column: srep32348-s8.xls-YRI-Gene
Caption: Supplementary table S7
Genes (21): PBOV1, NIT1, PCBD2, ADIPOQ, TMEM213, ATXN3, SLC12A8, KLK10, RASAL1, IFT22, SULT2A1, NMUR1, IRF1, WDR91, C1RL, PLEKHG2, TNFRSF9, KCNK6, ABHD17B, SEC22C, PEAK3
